Source: Rummagene, which extracts columns of genes from supplementary tables. Genes are given as human symbols even where the study used another organism, and not in the table's order.

Genes (17): ABCG2 AR CTSB CYP17A1 CYP19A1 GLI1 HSP90AA1 MAPK14 MMP1 MMP3 MMP9 NQO2 PARP1 PGR PTGS2 SRD5A2 TYMS
Column: tcr-11-05-1195.nxml--Names
Caption: than 0. We performed molecular docking using PyMOL 2.4.0 software and AutoDock’s visualization software (**Table 4**)  Binding energy of muscone active ingredients to target sitesARPGRMMP9PTGS2HSP90AA1MAPK14CYP19A1

Paper: PMC9189209
